Gene lists read by software from the paper's tables and supplementary files (Rummagene). Names were converted to human gene symbols, whatever the organism studied; row order is not kept.

Genes (11): LAMA2, POMGNT1, FLNC, FKTN, POMT1, LARGE1, PABPN1, SGCE, DES, ITGA7, SELENON
Column: 1471-2164-8-79.nxml--Unnamed_1
Caption: We surveyed the zebrafish GenBank database to identify putative orthologs of the **2**  Zebrafish orthologs of human congenital muscular dystrophy and selected myopathy genes and their genomic locations. Genes associated with both non-congenital and congenital muscular dystrophies are in Table 2-1SymbolCol6A1Col6A2Col6A3DESFCMDFLNCITGA7LARGELAMA2PABPN1POMGNT1POMT1SGCESEPN1

Paper: PMC1851013
